Source: Rummagene, which extracts columns of genes from supplementary tables. Genes are given as human symbols even where the study used another organism, and not in the table's order.

Genes (1618): DNMT1, DHX35, TUT7, TRMT10B, METAP2, MDH2, C2orf15, CEBPZ, CNP, TARS2, SUMO1, AARS2, DNAJC17, EIF4H, NSUN7, CHLSN, SRRM2, ZCCHC9, PAIP2B, ISG20L2, AATF, MPHOSPH6, RRP36, TSLIG3C, NOP16, LARP1, IPO5, CNOT2, CARS1, NOL9, SAP18, MRPL47, HSPE1, IFIT5, LAS1L, SECISBP2L, INTS10, SNRPG, TYW3, DYNC1H1, CCDC9B, RBMX2, RBM5, FMR1, AKAP8, LARP4B, ENOX2, MRPS5, EEF1E1, MAGOH, TSLIG3B, SRSF6, SCAF8, CNOT7, YRDC, NUP153, LARS2, LONP1, GTPBP3, UTP18, CALR, TRMT5, MRPL46, HADHB, EIF2D, AQR, EIF4B, UBA52, KHNYN, POLR2J3, DDX19B, PRKRA, STAU1, DHX57, SF3A3, STXBP1, RPS26, PSMD4, DDX18, RBM22, ZCCHC24, FKBP3, WDR83, WRAP53, PPP1R10, PTCD1, APOBEC3F, RPF2, RPN1, METTL14, GRSF1, HNRNPC, NOL3, MARK2, PPIG, EIF4A1, PCBP1, P4HB, FXR2, PNN, MRPS17, CPSF1, ZNFX1, SUPT16H, REXO1, SRSF2, IPO9, TDRD12, RPUSD4, SMAD9, C1orf52, BRCA1, DHX9, RPS27L, ZNF326, METTL1, EEF1D, DMGDH, SRP72, S100A4, MARS2, RPL8, UBAP2, PRORP, TSEN54, TIPARP, SRPRA, SURF6, SFSWAP, SRBD1, RPS9, NME1, CPNE3, PHF6, H4C8, ERI2, SIDT1, SRP14, TRMT13, PUS7, RBFOX2, HABP4, NIFK, RBMXL1, HNRNPK, XPO1, POLRMT, SF3A1, DAZAP1, NUP42, YTHDF3, ZRSR2, COL14A1, SNU13, RPUSD2, IPO4, PIWIL2, EIF3M, FLYWCH2, TASOR, ZRANB2, MRPL30, RNASEH2B, RBM28, AGFG1, CNOT11, DYNC1LI1, GTPBP10, TEFM, PPIL4, TRPT1, INTS9, PTBP3, NOL6, ZC3H13, GSPT1, CPSF2, UPF3A, PRPF40B, ALYREF, RIDA, CSTF2T, RSRC1, FBL, ALDH18A1, ALKBH8, RPL39L, C14orf93, KHDC1, HMGB2, MOV10L1, RBM42, MRPL39, PABPC1L, TARBP2, TIA1, FUBP1, MTPAP, FASTKD4, SNRNP35, IMP4, WARS1, SUGP2, NCBP1, DAP3, RBMS2, MRPS9, UBTF, NUCLEOLIN, RAN, CWC27, HNRNPD, EIF2B5, FSCN1, MRPL19, PRR3, MRPL2, SAMSN1, SRPK2, FYTTD1, DEK, ARHGEF28, SNRPA, DHX37, RRP12, NCBP2, TEP1, POLR2K, CMTR1, RC3H2, IPO7, NAP1L4, ZNF579, TARS1, CISD2, G3BP2, AKAP1, LRRC47, PAN2, NSUN3, HNRNPDL, DENR, DDX20, EIF3E, ENO1, THRAP3, DDX47, PAN3, ACIN1, SNRPD3, TAF15, ZC3H8, PDE12, RPS2, PHRF1, RBM43, IFIT2, SYNE1, YBX2, HNRNPR, YTHDC1, SNRNP200, HTATSF1, METTL3, RBM48, DROSHA, TSEN15, UTP15, RPSA, PUF60, RO60, RBM34, SNRPF, RBM11, CDC42EP4, HNRNPU, SNRNP70, GNL1, MRPS16, APOBEC3H, ZC3H7A, DHX30, EXO1, SRSF4, EIF4G1, PRIM1, PRRC2B, CSDE1, SRSF10, SPATS2, ALKBH5, APOBEC3C, TRIT1, MRPS27, MRPS22, FASTK, ZCRB1, RANBP2, DBR1, MCTS1, LSG1, SERPINH1, GUF1, ASCC1, TRMT10A, FNDC3B, RNASE2, EBNA1BP2, RRP1B, GTF3A, MTRFR, SMG1, NMD3, URB1, INTS4, YWHAG, EIF2S2, XPOT, UBE2I, BMS1, DDX23, USP36, ATP5F1A, NXF3, FTSJ1, NYNRIN, NDUFV3, NVL, PAPOLA, DDX39B, U2AF1L4, PUS1, MKRN1, NOL12, MRPS31, CLK4, SMN2, CAPRIN2, KIN, EXOSC4, CLK2, DKC1, DCPS, RPL10, SYF2, RPL38, SNRPB2, THOC7, PTCD2, USP10, RPL7L1, DNAJC21, EXOSC10, TARS3, NOP9, DXO, SNRPD2, ARHGEF1, TLR3, ADAT1, FASTKD1, RPS19, MRPS35, HINT3, PTRH2, EIF3K, NKRF, NSRP1, APOBEC3G, PRPF4, LRPPRC, THOC1, FAU, SLU7, DDX54, KAT8, ESF1, SLC16A3, RPL14, XRCC5, U2AF1, SMAD7, SF3B5, IMMT, DDX51, PSMA6, MRPL9, CARS2, R3HDM1, MIF4GD, SCAF4, IFIT3, OAS3, DIMT1, EIF1AX, SNRPA1, TRIM21, CIRBP, EIF4E2, FAM120A, NOP10, MRPL40, RBBP6, MRPL24, RNASE4, WDR5, PCBP2, NPM3, EXOSC3, RPS4X, RPL15, ANKRD17, PRPF38B, SSB, RBMS1, NOL11, LSM12, LGALS1, LSM14A, SAMD4B, RPL37, NAF1, QTRT2, MYEF2, ZCCHC7, LSM5, LSM10, DICER1, EIF2AK2, GAPDH, MRPL17, TRNAU1AP, MRPL3, SNRPE, DDX49, SAFB2, CNOT10, IFIH1, YTHDC2, INTS7, DHX32, UBE2L3, GFM2, NOCT, PRPF31, STIP1, SBDS, RPS11, CLP1, MRPL14, MRPL1, TUT4, SRRM1, PRPF19, FASTKD2, HNRNPUL2, EIF3CL, PSMA1, CHD2, CPSF3, STRAP, GNL2, RNASEH2C, TUFM, EIF4A3, BZW1, SLBP, PPIA, UTP3, WDR43, RPL13A, MRPS11, OAS2, HARS2, C1QBP, GPKOW, DZIP1L, HNRNPCL1, EARS2, ZCCHC3, UPF2, SLC25A5, SRSF5, RTCB, FASTKD5, SF3A2, ZC3H12D, DGCR8, RBM14, HNRNPA3, RPL12, RPS12, NOM1, SNRNP40, DUS3L, MPHOSPH10, PABPC1, IPO11, RNASE3, TSR3, ACO1, CCDC137, GAR1, MATR3, SUPT4H1, TENT4B, CMTR2, BCLAF3, PDCD4, SETX, WDR75, RPL31, ANG, PRPF6, NXF1, NHP2, HNRNPM, DDX1, TWF2, ADD1, UTP23, POP5, MTFMT, UPF1, TCF20, SF3B2, UTP11, PCF11, PRPF39, EIF4G3, SSU72, RPL36AL, ADARB2, BAZ2A, MRPL32, U2SURP, SF1, CWC22, RNASEL, MRPL28, AFF3, PARP12, CDK9, BUD13, ZC3HAV1, SNRNP48, CACTIN, C1orf35, TRIM25, HEXIM1, SMG8, HEATR1, UNK, FAM32A, LSM7, CASC3, WARS2, MRPS14, CORO1A, RTRAF, RPL3L, WDR6, CCDC124, AGO4, SNUPN, RNGTT, MARF1, AGO2, MRPS33, ZNF346, POLR2E, PTBP2, PEBP1, LARP7, NPM1, MOV10, STAU2, VARS2, CAPRIN1, DYNLL1, MRPL16, CWC25, LUC7L, EED, MAGOHB, ADAR, KHDRBS1, GEMIN2, TLR7, DZIP3, YBX3, LUC7L3, TSLIG3A, RBM12B, TSR2, SKIC2, RARS2, FTO, MRPL15, APOBEC2, NAA38, MRPL55, ZFC3H1, PSTK, CDC5L, UPF3B, NUDT21, EDC3, APEX1, ENDOV, PPARGC1B, PKM, TSN, TRMT61B, RPL4, SETD1A, RBMX, HSPA9, RPS23, SART3, PYM1, SMAD3, URM1, PWP2, MRPL50, SRFBP1, NOP53, HNRNPUL1, EIF3G, HNRNPA0, RRP15, TBL3, LGALS3, DDX59, FRG1, MRPS18A, EIF4E3, TRA2B, ERI3, ZC3H12A, PCBP3, STN1, RIOK2, CCT6A, ZNF473, EIF5A, PIWIL3, SSRP1, TBL2, HNRNPLL, PRPF18, DNAJC2, GRB2, RNASEK, DDX60, SAMD4A, ANXA2, POLR2B, ERN1, MRPL10, MRPL27, FAM120C, TARDBP, EIF1AD, RPP38, FUBP3, YARS1, ALDH6A1, MEX3D, TPT1, DCP2, PARS2, KARS1, RPS19BP1, DNMT3B, HSPD1, SPATS2L, MRM2, KTN1, HMGB1, MTREX, PLEC, TNPO3, EIF3H, HBS1L, FUS, SRSF1, RBM47, RBM39, NUSAP1, TDRKH, PES1, GCFC2, EPRS1, DDX6, FASTKD3, WDR46, SERBP1, DUS4L, SWT1, MRPL38, PATL1, FSAF1, TSFM, DDX52, MTO1, HELZ, DZIP1, USP39, CWF19L2, RPL35A, RPS16, MBNL2, SND1, MRPL58, TRMT2B, DDX17, RBM18, TUT1, UBAP2L, SMAD2, SRA1, EXOSC8, NQO1, RPS7, YTHDF1, TRIM56, CHTOP, QRSL1, IGF2BP3, SRSF11, PNO1, EDF1, REXO4, NFX1, SRSF7, SUCLG1, HNRNPA2B1, BZW2, NAT10, ZC3H3, METTL16, MRPL21, KHDRBS3, ERAL1, RPL10A, CCDC47, WDR12, BOLL, BCDIN3D, EIF2S3, DUS1L, EIF2B4, KNOP1, DIS3L, ZNF385A, USO1, ZNF598, DDX28, RTF1, TSR1, RBM10, SRP54, UNKL, HARS1, CHD3, GOLGB1, TRMT44, KHSRP, INTS5, TES, MRPS24, GLRX3, SUPT5H, MYBBP1A, CPSF6, AUH, NCBP2L, TDRD10, POLR2A, LYAR, TRMT11, IARS2, SMNDC1, PUS3, XRN1, EIF2B2, HELZ2, CPSF4, KGD4, ZC3H12B, RRP8, PNRC2, AFF4, INTS1, ZC3H11A, C11orf68, RBM45, MAZ, ABCF1, PDCD7, SRSF9, SMAD4, EEF1A1, RNPC3, CCAR2, RAVER2, TFAM, HNRNPL, RPS28, CLK1, TYW1, SPEN, N4BP1, DDX27, LRP1, RPL13, WDR4, MRPL22, SLC4A1AP, CAST, RPS14, INTS3, PURB, DHX29, GANAB, RPS18, LARP1B, RAE1, SARS2, RBM12, TYW5, PIN4, NXT1, TTF2, DUT, PABPC4, OAS1, EIF2B3, VARS1, MEX3A, EEF2, TFRC, RPP25, FIP1L1, ESS2, RTN4, EIF2AK4, MRPL41, CKAP4, SNRNP27, RPS3A, MRPS21, EIF1, ZMAT3, CHERP, SYNCRIP, NOA1, CSTF1, DARS2, TNRC6A, RPS8, SAMHD1, IFI16, XRCC6, NOP58, NGRN, U2AF2, KPNB1, ASH1L, C1D, ZNF239, MRPS15, DCAF13, ZC3H10, CLASRP, RBM17, ADARB1, NGDN, ATP5F1C, ILF2, TRMT6, TFB1M, MRPS26, SLTM, EIF3D, RANBP6, MRPL34, LARS1, METTL5, TRUB2, PRDX1, TOP1, ATXN2, SUB1, APEH, RIGI, DNAAF2, HNRNPA1L2, RANBP17, CPSF4L, SMG9, DHX16, PRPF38A, FTSJ3, FARSB, TGS1, CNOT9, SYMPK, RBM27, NANOS1, PDIA3, EEF2K, BOP1, TDRD7, TRUB1, ZC3H7B, EIF5AL1, RNASEH2A, PHF5A, MRPL37, TENT5A, PELP1, DHX38, SMG7, SEC63, TDRD3, EIF4E, RPS15A, MKRN2, GRWD1, POLR2L, ARCN1, RNASE6, MRPS2, SCG3, RBM44, ENDOU, SMG6, IGHMBP2, FARSA, CCDC59, ZC3H4, SNTB2, EIF3I, MBNL3, IPO13, NSUN4, EIF2A, RRP9, MRPL43, EIF2S1, SON, NXT2, TSEN2, TDRD9, HNRNPF, CNOT3, RCC1L, PABPC4L, NELFE, AAR2, RPLP2, RPL29, EZH2, SFPQ, POLR1G, EIF4ENIF1, UBFD1, DHX8, EIF5B, CNBP, NOC4L, RIOK3, ZC3H12C, METTL2B, CTNNA1, RRP1, CNOT8, IPO8, MRPS6, DDX19A, SRRT, TRA2A, SCAF1, SNRPC, NPM2, MTIF2, RAVER1, FCF1, TRNT1, RPS6, POLR2I, XPO6, BICC1, TOE1, PSPC1, PIH1D1, MRPL18, MRPL53, WDR36, DDX5, YWHAZ, MRPL12, GPATCH4, DHX58, HNRNPH3, DHX34, EIF2B1, PEG10, ZNF768, IMP3, LSM1, TRMT112, RBM3, RBM8A, DIS3L2, FNDC3A, CARHSP1, HUWE1, EIF3C, CRNKL1, TRMT1L, RPL26L1, CPEB3, INTS2, RPL23, AGO3, TCERG1, RPS21, ZFR, NOC3L, SPOUT1, HNRNPAB, API5, MTDH, CMSS1, DHX15, MRPS18C, RBM25, SLIRP, RPL17, GATC, THG1L, SEC23IP, EEFSEC, HLA-A, CDK5RAP1, ZMAT5, PA2G4, UCHL5, PPRC1, EIF3L, RBM7, EIF1B, RPL36, SNRNP25, XPO4, APOBEC4, MRPL36, RBM41, NOP2, DHX36, BRIX1, RPL36A, SF3B3, RPL34, RUVBL2, RBM4, ZCCHC17, MTHFSD, PPP1R8, MSL3, PPIE, HDLBP, RNASET2, RRP7A, TLR8, TPD52L2, RPL6, RPUSD3, THUMPD2, HNRNPH1, RIOK1, RSL1D1, CSRP1, TRMT10C, RPL22, EIF5A2, AKAP8L, SHQ1, PAIP2, TAF9, SRP9, MRPL23, MRPS7, RPL5, PTPN1, GTF2F1, KRR1, PUS7L, NOL7, SNRPB, QTRT1, ESRP2, GRN, DUSP11, TDRD1, DDX55, MRPL4, RPL28, R3HCC1L, ZCCHC8, SSBP1, LSM4, PTRH1, RBMS3, CD2BP2, HEXIM2, RBM26, ATXN1L, DDX3Y, TRMT1, RPS29, EXOSC7, PAPOLG, INTS8, FARS2, YBX1, CSTB, SETD7, PSMC1, IFIT1, REPIN1, EXOSC6, CNOT6, NOC2L, FKBP4, TNRC6B, RP9, PURA, SMAD5, PUSL1, ABT1, EIF2AK1, POP4, RPL30, PTRHD1, TRDMT1, PTGES3, ZMAT2, DUS2, AARS1, MSI2, SNRPD1, MRPL48, CPEB4, RNF113A, CNOT4, THUMPD3, ANGEL1, INTS6L, PRPF40A, RPLP0, MRM3, NSA2, RBM38, RCL1, EXOSC1, R3HDM2, NOVA1, TARBP1, MRTO4, MRPS18B, RPL7, DNTTIP2, CPEB2, SMAD6, MRPL54, MRPL42, NUFIP2, ELAVL4, TENT4A, NSUN2, DDX10, TST, AARSD1, NOL8, THOC6, NUDT16L1, RPS25, TFIP11, PNPT1, ACTN4, CNOT6L, TRMT2A, RPL37A, RPUSD1, RPS27, EEF1AKMT2, FASN, UBA1, MAEL, RBM23, ZNF638, RPL27A, DRG2, CWF19L1, PINX1, INTS11, PRRC2A, THUMPD1, MEX3C, MRPL44, MTRF1L, MRPL52, RAMAC, EDC4, SUPT6H, SECISBP2, TCOF1, TNPO1, CCDC9, STRBP, APTX, MRPL13, TXNL4A, POP7, XRN2, PIWIL4, CPSF7, SREK1, RPL35, KIF1C, ZCCHC14, RPL11, MRPL49, LTA4H, MRPL45, SMN1, CDC40, QKI, SNIP1, ZC3H18, UTP25, WDR3, LRRFIP1, FAM120B, DDX39A, DDX56, RDM1, PABPC3, MFAP1, FLNA, MRPL20, SARNP, CRKL, EIF4A2, ISG20, POLR2H, SUPV3L1, H1-2, RPL9, GEMIN6, RALY, TNPO2, DRG1, PPAN, YTHDF2, SLC3A2, ZC3H6, POLR2J, PUS10, SCAF11, LSM3, SEC61B, MRRF, IFIT1B, PATL2, PARN, PTBP1, RPP30, ELAC2, DDX46, PNLDC1, BAZ2B, TNRC6C, RPL7A, EIF5, RTL3, RPL41, AIMP1, MRPS34, KMT2C, RPL24, RPS13, CWC15, DDX60L, SMAD1, CCT4, NUFIP1, CNOT1, RBM19, PTCD3, RPF1, GNL3L, AIMP2, CELF2, RNMT, UHMK1, POP1, HERC5, RPS3, RPS10, R3HCC1, RUVBL1, PDIA4, ZCCHC2, MANF, PCBP4, G3BP1, TRMT61A, PAIP1, EEF1B2, METTL25B, GLE1, PPHLN1, MECP2, AFF2, H1-5, DDX31, RPS27A, ZFP36L2, KRI1, AGO1, KHDRBS2, ZC3HAV1L, PUM3, ACAA2, NOP14, SUGP1, PDCD11, CELF1, EXOSC9, INTS6, USB1, NSUN5, XPO5, ERI1, ELAVL1, EXOG, RBM6, XPO7, CSTF3, LCMT2, GPATCH8, RPS5, RPL32, TRIM71, SRSF12, PABPN1, ADK, RDX, THOC5, EWSR1, EIF3B, ZFP36L1, PSIP1, EIF4G2, PPIH, POLR2G, MRPL33, RBM33, EZR, RPL22L1, SRP68, NSUN6, PUM2, UTP4, SRP19, PRRC2C, CLK3, RPS17, RBM15B, PPWD1, PPARGC1A, MAP4, RPL3, MRPS10, BARD1, BCLAF1, CCDC86, PKN2, TPR, GEMIN5, ENOX1, EMG1, PLD6, MRPL11, GTPBP4, HSP90AB1, INTS12, CLNS1A, AFF1, ABCE1, YWHAE, RPS4Y1, SMG5, BST2, FDXACB1, ZC3H15, UTP14C, AEN, DALRD3, SF3B4, ANKHD1, RPP25L, EIF3J, MRPS12, HNRNPA1, TNS1, GTPBP1, POLR1E, CRYZ, THOC2, HNRNPH2, DDX21, ATXN1, TFB2M, PRP4K, PARK7, NOSIP, MAK16, NCBP3, TMSB4X, NAA15, RPS24, RPL27, PURG, ZC3H14, RPS15, DDX50, PIH1D2, TRIP6, TENT2, BYSL, GFM1, THOC3, TSNAX, ELAC1, KRT18, EIF6, HSPB1, RNASEH1, PRKDC, CAVIN1, ZC3HC1, DIS3, RCC2, NUDT16, EIF1AY, PHAX, SIDT2, RPL39, DCP1B, EIF2S3B, LARP4, LSM2, POLDIP3, NOLC1, NONO, RPP14, TYW2, MBNL1, RACK1, TSEN34, ZNHIT6, PRPF8, RBPMS2, GEMIN7, CANX, NUTF2, RC3H1, RPL19, SNW1, PLRG1, NOB1, LLPH, RNPS1, PELO, GPATCH1, HSP90AA1, DDX24, CSTF2, EIF3A, YARS2, CTIF, UTP6, LRRC59, MRPS30, RBM15, NOP56, LARP6, MRPL51, XAB2, UTP20, RRBP1, NARS1, HSPA8, DIAPH1, MTG1, PPIL3, IREB2, DHX40, ZNF106, MKRN3, RSL24D1, ADAT2, SKIC8, DDX3X, DDX43, PRPF3, LSM11, TRMU, ZFP36, MRPS25, RNH1, GTF2E2, MVP, WBP4, SEPSECS, RTCA, HENMT1, BTF3, MTIF3, PQBP1, CELF4, DDX42, EXOSC5, EIF2AK3, SUZ12, EXOSC2, LRRFIP2, SF3B1, SRSF8, GSPT2, RPL18A, MEPCE, ATXN2L, TIAL1, METTL2A, NARS2, TXN, RBM4B, RPL26, NIP7, ISY1, SART1, ZNF622, RBPMS, TRAP1, CCNT1, DCP1A, GNL3, DDX41, ANGEL2, CCNT2, FXR1, RPL18, H1-0, GEMIN4, SRSF3, RPP40, LSM6, POLR2D, DHX33, PARP4, GEMIN8, AHNAK, URB2, SETD1B, MEX3B, EFTUD2, RPLP1, ALKBH1, HDGF, DARS1, PARP1, RPL23A, UTP14A, CCAR1, PUM1, MRPL35, HLTF, MRPS23, REXO2, LSM14B, MRPS28, ZYX, RRS1, RPGR, COA6, NOL10, MTRF1, RPS20, IGF2BP2, FDPS, ETF1, BCCIP, TXNL4B, SNRPN, RARS1, PABPC5, RPL21, SAFB, GTPBP2, IARS1, ILF3
Column: Table_8.xlsx-HSC_LSC-Table_8_v1
Caption: fold change ≥1.5 and FDR ≤ 0.05 forming four distinct clusters based on expression (**Supplementary Table 8**)  Click here for additional data file

Genes (1619): SRSF8, MARF1, DUS2, TRA2A, TSLIG3B, UTP14A, EARS2, PDE12, RPL28, PPIG, MFAP1, MRPS18B, CPEB2, SYMPK, PCBP1, RRP1B, ALYREF, RPS15A, RACK1, DIS3L, EBNA1BP2, RBM25, RPL7A, NOP10, SLBP, NXF1, HINT3, HSPA9, SCAF8, MRM3, LRP1, RBFOX2, RBM14, CDC5L, CARHSP1, SNRPB, PES1, ANKRD17, MRPL53, LGALS3, XPO7, RPS4X, TXNL4B, ABT1, IPO8, RPS27, STN1, NYNRIN, NANOS1, DHX35, HNRNPD, AQR, NOL11, FUS, H1-0, POP4, TES, PPAN, RPL41, BCDIN3D, PEG10, MRPL46, ETF1, SRPK2, TRMT10A, NOC2L, CD2BP2, MRPS12, NUDT16L1, G3BP2, TNRC6C, PPWD1, MRPL33, RPS17, SNRPG, TARBP1, PUS7, DDX42, ZNF768, THUMPD3, HABP4, ZC3H15, SUPV3L1, RPS16, TNRC6B, PABPC4L, MRPL16, ADK, MVP, SIDT2, RALY, ZFR, IFIT2, NXT1, KPNB1, PWP2, CSTB, HNRNPM, SMG7, DHX9, RPL10, PPIL3, NSUN7, RSRC1, HNRNPC, RPS15, NOSIP, CIRBP, PRPF6, EIF2B4, EIF1AX, RPL6, TYW5, HEXIM2, CASC3, TST, DDX23, LTA4H, RBMX, DKC1, RPLP0, DHX15, EIF3K, FAM120B, ZC3HAV1L, RRP8, RPS3A, DDX49, ERN1, EXOSC10, NSUN3, UTP11, RBMS2, FASTKD4, TMSB4X, BZW1, IGF2BP3, RNF113A, CAVIN1, NDUFV3, RPL27, FSCN1, CCDC124, ACTN4, IPO4, MRPL51, RNMT, RBM8A, MAP4, CSTF3, TRDMT1, LSM11, DZIP1, SYNCRIP, ZCRB1, DRG1, APTX, UTP18, RNASE1, MRPL48, NOL7, EXOSC8, PUS1, LRRC47, SMG8, XPO1, MRPL22, ZRANB2, HELZ2, LSG1, STRBP, DDX3Y, NOP16, EXOG, SAMD4A, TRIM71, TDRD6, SUZ12, MRPL41, SEC63, ZNF385A, POP7, RTRAF, PPIE, RNASET2, USP36, RNASEH1, NCBP3, MRPL30, RPL9, ERI1, APOBEC4, RIOK3, METTL1, MRPL45, RBM43, SNRNP25, RPL19, RPS26, OASL, MTFMT, SAMSN1, THUMPD2, NOP14, RPS23, HDGF, SSU72, SKIC8, PAIP2, TNS1, FAM32A, YRDC, CCDC59, INTS1, SON, ABCF1, PTCD3, CWF19L2, DDX41, PPIL4, TRIM25, SRP19, MRPL4, ABCE1, EDC3, SNTB2, YTHDF3, YARS1, GLRX3, NOP9, ZCCHC3, SLU7, PARK7, FAM120A, URB1, EPRS1, TYW1, PARN, MAEL, IPO9, RPSA, PCBP2, CHD3, EIF3G, DDX43, PYM1, GPKOW, CCDC137, HARS2, GNL3L, INTS10, SURF6, SYF2, PRDX1, NOB1, HMGB1, RCC1L, FNDC3B, RPL37, TSEN54, HNRNPA1L2, DNTTIP2, UBFD1, LARS1, SLC16A3, PSMD4, DHX38, PRORP, AKAP1, UBE2I, TENT2, RPL7L1, KRI1, DDX46, RPS29, MTG1, TARS3, PUS7L, CEBPZ, TIA1, AHNAK, RPL39L, DXO, RPF1, MRPL43, FUBP3, NFX1, RPL23, USP10, SIDT1, MRPS27, RCL1, SMAD7, SAP18, DCAF13, RNPC3, DDX1, SND1, RPS7, FARSA, EIF2AK2, TWF2, SNU13, RNASEL, NGDN, ARHGEF1, MRPL15, ZCCHC9, EEFSEC, RPL21, HSPD1, WDR12, EXOSC7, BOP1, PSIP1, PABPC1L, DDX19A, EIF5AL1, NARS2, PDCD7, MRPL55, RAMAC, AGO4, CKAP4, LSM5, TNRC6A, ADAT1, MRPL23, TBL2, CCT4, PDCD11, RBM11, CHD2, CTU2, MRPL13, ZFC3H1, SF3B1, HDLBP, C1orf52, PHF6, SRRM1, METTL2A, EIF4ENIF1, SUMO1, UPF3B, ZC3HC1, ALKBH5, EXOSC9, MRPS15, PAIP2B, AEN, MRPL35, RRP7A, U2AF1, RNASE6, CPSF2, SERBP1, USP39, TRMT61B, HSPE1, EIF4E, TYW3, TXNL4A, TXN, WBP4, P4HB, GTPBP3, FSAF1, IPO13, PPRC1, LSM3, GEMIN5, FTSJ3, NSA2, RNH1, EXOSC3, CPSF4, RPS11, SART1, RIOK2, TAF9, GSPT1, TIPARP, POLRMT, RBM22, SRFBP1, RBPMS2, CPSF4L, SF1, MRPL19, MDH2, GTF3A, NOP2, ANKHD1, RPS19, TFB2M, SMG5, NOCT, COA6, SLTM, FASTKD1, PINX1, NSUN6, TRMT10C, DDX51, SETD7, TUT4, HNRNPH2, RUVBL1, RANBP2, NUCLEOLIN, YBX3, DHX16, BTF3, MTREX, ZMAT3, POLR2H, MANF, C11orf68, RBM34, QRSL1, SF3B4, GTPBP4, QKI, DIMT1, REXO4, DDX20, RTCA, GSPT2, NOL10, UTP15, TENT4B, REXO2, ZC3H12A, R3HCC1L, CPSF3, LRPPRC, ERI3, SMAD4, THOC6, PABPC3, DHX40, ACIN1, CSTF2, PUF60, EIF3E, RARS2, EIF3M, R3HDM2, ZFP36, ALDH18A1, ENOX1, TSR2, ZC3H7B, NOL8, AGO1, ZC3H8, ANGEL1, GTPBP2, HSPA8, NOL12, PCBP4, WARS2, PRPF3, SFPQ, DHX37, EDF1, CHTOP, USO1, RBM48, EIF4E3, POLR2J3, TBL3, APOBEC3G, SCG3, SSRP1, TFIP11, MRTO4, OAS1, KHDRBS1, RPS10, FKBP4, RPL30, CAST, DENR, HENMT1, NME1, XRN2, INTS6, EIF3J, RNASE3, KRT18, ZCCHC2, GPATCH1, SNRNP48, FASTKD2, DDX5, ELAC1, SMAD2, PPP1R8, ANXA2, NUFIP2, CCDC86, LYAR, AFF2, RIOK1, EIF3C, DUSP11, ERAL1, NIFK, H4C8, RPL11, PTRH1, PTBP1, YTHDC2, NSUN5, LSM10, SRSF7, SRSF11, TRMT5, SMN1, SRSF12, ZCCHC24, RNASEK, CAPRIN1, GATC, RBM28, RPP25, RTL3, GFM1, TIAL1, YTHDF1, MKRN3, TOE1, SMAD5, EIF4G3, BCLAF1, TDRD3, H1-2, CPSF6, EIF2B3, CDC42EP4, TUT7, PATL2, HELZ, RPS4Y1, MRPS5, ARCN1, SRP9, TRMT6, STAU2, RPS18, DIS3, MEPCE, PNLDC1, THUMPD1, NUSAP1, KMT2C, RPL35, PRKDC, IREB2, PPHLN1, ZC3H18, PRPF18, MRPL49, MRPS35, SRSF6, TDRD7, BRIX1, INTS3, GEMIN4, EIF4E2, MRPL18, SPEN, NPM2, XPOT, ZRSR2, PCBP3, ZYX, SMN2, IPO5, HNRNPCL1, RPUSD2, FDPS, RAVER1, MECP2, EIF1AY, RPP30, UBA52, RRS1, MPHOSPH6, ISG20, C14orf93, ACO1, SUPT5H, AGO2, YBX1, THOC5, RDM1, TRMT61A, PRPF40B, INTS7, DUT, SCAF11, PRPF39, THOC1, NUTF2, APOBEC3H, DALRD3, CNOT9, WDR4, MTDH, PRPF8, INTS11, DCP1A, CELF1, C1D, SRBD1, RPL31, RPL17, MEX3C, MEX3A, RPS27L, KHDRBS3, POLR2L, ASH1L, RAVER2, MRPS9, EIF2S2, MRPL12, SECISBP2L, RPUSD4, ZNF106, RC3H2, GANAB, WDR43, PKM, HERC5, LSM7, POLR1G, MRPL21, ENDOU, RPL23A, PUM3, RPL8, RPL15, HBS1L, FXR2, ZC3H14, DDX47, YWHAZ, CNOT8, KHSRP, SCAF1, TRNAU1AP, IARS2, RBM6, REPIN1, CNOT7, KRR1, ZC3H4, G3BP1, SNRNP70, MKRN1, EEF1E1, RPS24, MTO1, RANBP6, TRIP6, EIF2AK4, RBM19, CNP, CPEB3, PSPC1, MRPS33, YWHAE, AATF, RPL10A, LUC7L, NUDT16, EIF1, DDX39A, RP9, RIDA, MAGOH, ADARB1, RPP25L, SMAD9, PAN2, SARS2, METTL2B, LARS2, ZC3H12B, CARS2, PIWIL3, SNRNP200, LARP1B, ISG20L2, SHQ1, TEP1, EIF4B, ZNF598, TPT1, SUB1, MTPAP, RPUSD1, EIF1B, MEX3B, EEF1A1, NSUN4, TCOF1, METTL25B, SUPT4H1, TGS1, RBM4B, EDC4, PIH1D2, CTIF, NXT2, MRPL32, ATXN1L, RPS14, RNASEH2A, CCDC9B, TLR7, EIF2S1, POLR1E, HNRNPA2B1, AARS1, ZC3H3, QTRT1, EIF2D, C2orf15, PURB, RBM4, FTSJ1, SF3B3, TASOR, HLA-A, AKAP8, GRB2, GRSF1, RPP14, CMTR2, DNAJC17, KHNYN, EZR, FIP1L1, RIGI, MRPS21, YTHDF2, MRPL34, DDX24, UCHL5, MCTS1, PPP1R10, RBM3, NSRP1, FRG1, GFM2, SNRPC, GEMIN6, EEF1D, MTRFR, ILF2, SECISBP2, NAF1, NAA38, MAK16, SF3A2, SEPSECS, ERI2, H1-5, SNUPN, PABPC5, SART3, GAPDH, SNRNP40, RPL32, TRAP1, PRIM1, TRMT10B, TRMU, RPL34, TRIM56, METAP2, MRPL28, ZNF622, GPATCH8, PURG, ZMAT2, EXOSC6, CLP1, ILF3, RBM7, RPL36, NKRF, INTS12, RTN4, KGD4, IFIT3, FASTK, KIN, SETX, CCNT2, CWC15, EIF4A3, AFF1, VARS2, GCFC2, UBE2L3, CNOT1, EIF1AD, XPO4, FKBP3, MRPS17, PAPOLA, ZGPAT, LCMT2, SRPRA, CPEB4, HNRNPH1, MRPS10, WARS1, TCERG1, EEF1B2, XRCC5, PSMC1, PHRF1, C1QBP, HNRNPK, NUFIP1, XPO6, MAZ, CPNE3, RBM42, RPL29, MRPL17, SERPINH1, CCT6A, TSNAX, MRPS18C, ZC3H7A, STIP1, PRRC2C, PTRHD1, DYNC1LI1, NPM3, DROSHA, EIF4G1, RPS19BP1, SUCLG1, SNRNP35, APEX1, DDX54, RPN1, HNRNPU, PRPF40A, NUDT21, PATL1, DDX19B, LLPH, SLIRP, NMD3, PLRG1, THG1L, RBMS3, TENT4A, MSL3, N4BP1, TDRD9, DHX8, ZC3H6, NSUN2, CSRP1, IMP4, CCAR1, RPL13A, PTRH2, TRIT1, NONO, NOM1, DIS3L2, EIF3B, MARK2, DHX30, RBMXL1, HNRNPR, RUVBL2, CLK4, POLR2E, WDR6, ESS2, POLR2A, STXBP1, UNK, SRP68, MRPS31, RPS20, RPL24, ATXN2L, MRPL52, PNO1, UPF2, WDR83, ZC3H12D, SPATS2, RPS3, DCP2, SNRPF, EIF3D, IGHMBP2, IGF2BP2, DHX58, BUD13, ZCCHC7, AAR2, TRMT2B, SARNP, FUBP1, DDX10, HSPB1, HLTF, METTL3, GUF1, ELAC2, SMG6, RPP38, SRSF5, HADHB, RBM5, MRPL1, IPO7, SEC23IP, GRN, HNRNPA0, WDR75, PHAX, FAU, MRPL39, TRMT1L, LGALS1, CNOT11, GTPBP1, TAF15, MRPL10, PSTK, UBTF, EEF2, SPOUT1, POLR2K, LSM14B, BARD1, IPO11, RNASE4, TFAM, ANG, GTF2E2, EIF2AK1, CNOT6, NOP56, CALR, BZW2, SF3A1, DDX39B, NOL6, GNL2, APOBEC2, FARSB, UPF1, MRM2, CRYZ, DUS3L, MRPL40, MYBBP1A, CACTIN, RPL38, DDX6, RBM18, RBM26, RRP15, HNRNPA3, SF3B2, NIP7, METTL16, GNL1, RPS27A, LSM4, SUPT16H, METTL14, HEATR1, ADAR, TTF2, S100A4, ELAVL4, RRP1, FYTTD1, GEMIN8, UTP14C, IFIT1B, ATXN1, ZNF346, PRPF19, ZNHIT6, AFF3, ATP5F1C, ADAT2, MRPL24, DDX18, CDC40, MATR3, MRPL2, CNOT3, IMP3, RRP36, NOL9, UBAP2L, YTHDC1, INTS6L, PSMA1, DDX21, THOC3, RPS5, DDX60, RBM33, CSTF1, RPL14, CTNNA1, UTP3, PDIA3, EIF2B2, SMNDC1, SNRPA1, PTBP2, NPM1, EIF6, SRP72, TDRKH, R3HCC1, CARS1, PSMA6, CNOT6L, DNMT3B, SRRT, EWSR1, NUP42, GLE1, PUM1, REXO1, API5, TSFM, MRPL11, NQO1, MBNL2, TSLIG3A, DCPS, NUP153, CSDE1, SNW1, U2AF1L4, MRPL50, EIF2B5, MRRF, RPP40, TEFM, CCAR2, NOP53, TRIM21, LSM12, C1orf35, CAPRIN2, UTP23, NVL, SKIC2, SNRPA, UTP20, MAGOHB, HMGB2, SRSF4, RPL26L1, FDXACB1, SRA1, PPARGC1A, HNRNPAB, MRPL9, MEX3D, PABPN1, DHX33, IFI16, URM1, NOC3L, NARS1, THRAP3, MTHFSD, RPS2, CMSS1, NCBP2, PARS2, DGCR8, RPF2, RARS1, PNPT1, EXOSC5, DEK, GRWD1, MRPL44, TSR3, TFB1M, MTIF2, SAMD4B, WRAP53, RDX, EIF3H, FXR1, GPATCH4, SLC4A1AP, AIMP1, PCF11, SNRNP27, ALDH6A1, HNRNPUL1, RPLP1, MARS2, CORO1A, ARHGEF28, SMAD6, SUPT6H, PRPF31, TARS1, MRPL58, AIMP2, KAT8, PRPF38A, XRN1, BMS1, PKN2, SRSF10, MRPS11, CCNT1, KTN1, SNRPB2, THOC2, DYNC1H1, PNRC2, CDK5RAP1, ENDOV, RBM44, MRPL54, POP5, DDX55, RRP9, DICER1, NOL3, RBM39, DUS1L, DDX31, ZNF239, RNGTT, KIF1C, MIF4GD, DMGDH, BCCIP, DDX27, LSM6, ZNF473, LSM1, TENT5A, POLR2J, EIF2S3, BICC1, SRSF1, PA2G4, LARP4B, AGFG1, INTS4, URB2, TPR, RC3H1, XRCC6, ZC3HAV1, DARS1, CDK9, PABPC4, CELF2, DRG2, NXF3, FASTKD5, HSP90AB1, FASN, PLD6, EZH2, PUS3, RBPMS, UBAP2, PURA, DDX3X, EIF4G2, EIF2S3B, DZIP3, INTS5, RPL22, EIF2AK3, KARS1, MRPL36, NAA15, RPL18A, ZCCHC8, NHP2, MTRF1L, RPL39, IFIT5, RPS21, IFIT1, AARS2, HNRNPA1, EIF3A, U2AF2, SAMHD1, MTRF1, NAT10, MRPS26, RCC2, ATP5F1A, SFSWAP, MYEF2, RPL36A, FAM120C, EIF3I, DARS2, OAS2, DHX36, TRA2B, HEXIM1, RBM23, RBM15B, RRP12, RBM41, DAZAP1, DNAJC2, RBM38, PLEC, ZC3H11A, TPD52L2, RPL37A, CLK1, RPL36AL, TCF20, MKI67, SSBP1, APOBEC3C, DDX17, LRRFIP1, DNMT1, EIF5B, SRP54, ELAPOR1, KHDC1, MRPS6, CNOT4, ADARB2, RPL3, DDX52, MRPS7, PAN3, CWC27, WDR3, ADD1, CHERP, MKRN2, PPIH, CLK2, FNDC3A, RRBP1, DIAPH1, PIWIL4, PUS10, RBMS1, LARP6, EMG1, PAPOLG, LRRFIP2, TSLIG3C, DCP1B, ALKBH8, RPL27A, RPS8, RNASEH2C, ELAVL1, TSR1, LUC7L3, EIF5A2, MRPS16, SLC3A2, RPUSD3, CANX, SNRPD1, INTS2, KNOP1, EEF1AKMT2, BAZ2B, TRNT1, UTP4, SRSF3, GAR1, MRPL38, CNOT2, CWC22, TFRC, PPARGC1B, TSEN2, WDR36, TARS2, MRPS28, SNRPD3, DZIP1L, INTS8, TRMT1, LARP7, ZC3H12C, SWT1, PARP12, ZC3H13, DNAJC21, POLR2G, BCLAF3, SEC61B, TNPO1, PTGES3, PRPF38B, PIH1D1, RNASE2, ASCC1, PTPN1, HUWE1, TRMT13, ZMAT5, SSB, PRKRA, FMR1, RPL26, CHLSN, EIF3L, RBM45, CISD2, EED, TRMT44, EXO1, MPHOSPH10, SNIP1, RPL13, PRRC2A, RPL12, HNRNPL, CLASRP, RNPS1, PIN4, YWHAG, RPLP2, RAE1, DAP3, GTPBP10, AFF4, LARP4, HNRNPH3, RPL35A, RPL18, ESF1, PELP1, SRRM2, IFIH1, DDX60L, SYNE1, FLYWCH2, PDCD4, QTRT2, MRPS25, ZNF638, LSM14A, RBM12B, TLR3, CCDC47, SMAD3, DYNLL1, DDX59, NOLC1, NAP1L4, SBDS, SMAD1, RBM10, BYSL, ENO1, ESRP2, PPIA, UBA1, TOP1, DNAAF2, PEBP1, PRR3, AKAP8L, RBM15, POLR2D, CNBP, CCDC9, DHX32, CLK3, SNRPN, MRPL42, PUM2, DHX29, FLNA, EIF5, FBL, CPSF1, EIF2B1, SRSF2, MRPL27, SUGP2, PQBP1, LAS1L, EXOSC4, USB1, RPGR, FARS2, STAU1, ALKBH1, EIF5A, DHX34, OAS3, TRMT11, RBM17, SF3A3, RPS13, SAFB, TUFM, PIWIL2, TNPO2, MOV10, ENOX2, AARSD1, NOA1, UNKL, MRPS34, GEMIN7, TDRD1, DUS4L, APEH, MRPL20, HNRNPDL, PPIB, GTF2F1, POLR2I, GEMIN2, TRUB2, HTATSF1, DDX50, EIF3CL, RBBP6, PNN, YARS2, MRPS22, SMG1, LRRC59, XAB2, ZNFX1, PDIA4, MRPS24, DHX57, EIF2A, LSM2, RPS12, PRRC2B, NGRN, COL14A1, SF3B5, TNPO3, SMG9, RTCB, EXOSC2, APOBEC3F, SCAF4, CELF4, RPL22L1, TLR8, FASTKD3, CLNS1A, HARS1, PRPF4, EIF4A2, POLR2B, ZNF326, PHF5A, ZFP36L2, RPL7, PTCD2, ZNF579, MRPS30, INTS9, DDX28, ATXN2, PRP4K, RPS25, RPS28, SAFB2, MRPS14, AUH, IARS1, HSP90AA1, TRMT112, CNOT10, STRAP, MRPL14, MRPS23, CSTF2T, KHDRBS2, ZCCHC14, POLDIP3, TRUB1, CWF19L1, RSL1D1, METTL5, ACAA2, BST2, EXOSC1, BAZ2A, SETD1B, HNRNPLL, UHMK1, EIF4A1, PTCD1, SNRPE, CRKL, UTP6, VARS1, HNRNPUL2, LARP1, IMMT, BRCA1, MBNL1, NOP58, ZFP36L1, PARP4, TYW2, RANBP17, TSN, GOLGB1, RPS9, RBM47, ZC3H10, THOC7, RPL5, PELO, NELFE, RPL4, XPO5, SREK1, RPS6, CRNKL1, RNASEH2B, MRPS2, CMTR1, EIF4H, CWC25, CPSF7, FCF1, MBNL3, NOC4L, TARDBP, AGO3, UTP25, SNRPD2, ZCCHC17, TUT1, UPF3A, MRPL3, DBR1, MTIF3, FTO, PABPC1, GNL3, RBM12, DDX56, SRP14, PARP1, RTF1, ISY1, WDR46, EEF2K, PAIP1, TSEN34, PUSL1, LONP1, RBMX2, NCBP1, BOLL, TRPT1, RAN, MRPS18A, RBM27, PTBP3, HNRNPF, TARBP2, SLC25A5, EFTUD2, SUGP1, WDR5, SETD1A, U2SURP, RSL24D1, MRPL37, MSI2, ANGEL2, RO60, POP1, R3HDM1, TRMT2A, SPATS2L, MRPL47, SRSF9, TSEN15
Column: Table_8.xlsx-HSC_Blasts-Symbol
Caption: fold change ≥1.5 and FDR ≤ 0.05 forming four distinct clusters based on expression (**Supplementary Table 8**)  Click here for additional data file

Genes (30): FNDC3B, LGALS3, PIWIL4, TLR8, ZC3H12D, KIF1C, RNASE3, CPEB4, S100A4, AFF2, PPARGC1A, RNASE6, TENT5A, TMSB4X, WARS1, NXF3, TDRD7, TLR7, AHNAK, CSTB, ZFP36, RNASE2, RBMS1, HEXIM1, ANXA2, RBM47, ZMAT3, SAMHD1, LGALS1, NOCT
Column: Table_8.xlsx-Clusters-C1
Caption: fold change ≥1.5 and FDR ≤ 0.05 forming four distinct clusters based on expression (**Supplementary Table 8**)  Click here for additional data file

Genes (37): GEMIN2, FASTKD1, RTN4, MTIF3, NQO1, PTGES3, EXOSC3, MAEL, TRIM71, IMP3, IGF2BP3, APOBEC3H, MRPL39, TEP1, GTF3A, MCTS1, GRSF1, KGD4, MANF, PIH1D2, POLR2G, CLK1, PIWIL3, TRIT1, CLK4, FKBP3, TAF9, DYNC1LI1, DDX52, IFIT2, SRP54, MRPL33, ERI1, DYNLL1, HSPA8, RBM43, SUMO1
Column: Table_8.xlsx-Clusters-C2
Caption: fold change ≥1.5 and FDR ≤ 0.05 forming four distinct clusters based on expression (**Supplementary Table 8**)  Click here for additional data file

Genes (46): NPM2, PCBP3, ENOX1, MKRN3, RACK1, ELAVL4, NPM3, BICC1, PSIP1, RBM11, NSUN7, STXBP1, ARHGEF28, ADARB2, MRPL38, CAVIN1, PABPC5, ANGEL1, RPL11, C2orf15, PURG, HERC5, ZC3H12B, PLD6, KHDRBS3, RBPMS, IPO4, SAMD4A, NOVA1, HABP4, TDRD1, ZC3H12C, TRIP6, H1-0, CCDC9B, PRPF40B, TNS1, COL14A1, SIDT1, OAS3, RPL17, EIF5AL1, SERPINH1, RPS10, RBFOX2, NYNRIN
Column: Table_8.xlsx-Clusters-C3
Caption: fold change ≥1.5 and FDR ≤ 0.05 forming four distinct clusters based on expression (**Supplementary Table 8**)  Click here for additional data file

Genes (217): INTS11, ACTN4, CHERP, SNRPB, POLR2A, SNTB2, WDR6, U2AF1L4, PPAN, SF3A2, GTPBP3, MOV10, EXOSC4, RPS9, RPL18, CORO1A, RBM19, IPO13, MRPL23, C11orf68, R3HCC1, RPS16, RPL3, MYBBP1A, PQBP1, RPS19, BST2, MRPL4, TCOF1, EXOSC5, POLR2L, RBM42, RUVBL2, RPUSD1, CDC42EP4, PUF60, RNASEH2A, AARS2, FAU, GNL1, H1-5, PTCD1, MAZ, THOC6, MRPL54, SCAF1, CCAR2, ILF3, ESS2, ARHGEF1, CLASRP, EIF3K, LRP1, ZNF385A, SLC16A3, RBM10, HSPB1, RRP12, FASTKD4, PUS1, FASTK, NOB1, PKM, EDC4, POLRMT, MRPL55, ZMAT5, HNRNPLL, RPS5, TARBP2, TRPT1, RPL13A, TRMT2A, CHLSN, FLNA, ANG, TSEN34, PCBP4, LSM7, SYMPK, APEX1, CCDC86, UBA52, CCDC137, MVP, CCDC9, CPSF1, MRPS26, C1orf35, INTS1, NOSIP, SRRT, BOP1, RPL8, RPL28, PRPF19, REXO4, RPL29, SUGP1, SPOUT1, DXO, TWF2, MEPCE, MRPL41, EEFSEC, RPS28, EEF1D, DDX54, EIF6, CSRP1, PRR3, PTBP1, RPLP2, H1-2, REPIN1, SETD1A, U2AF2, RPS3, PIH1D1, GTF2F1, RPUSD3, NOP53, TSR3, RAVER1, NOL12, VARS1, ATXN2L, P4HB, LONP1, RNASEH2C, TDRD9, RPS15, UBA1, RRP9, SUPT5H, VARS2, SETD1B, FSCN1, RPLP1, RPL36, QTRT1, PRRC2A, NAA38, GEMIN4, GTPBP1, MRPS2, TRMT61A, RPL19, DUS3L, RPS19BP1, RPL13, SF3B5, ISY1, RPL35, TST, ZC3H7B, POLR2I, TUFM, ZYX, DDX49, GRN, UPF1, AARS1, FARSA, RPS2, PPRC1, RCC1L, SKIC2, DHX38, DZIP1L, TCF20, XAB2, ZNF768, FASN, CCDC124, ZC3H3, MRPS18A, PELP1, APEH, SART1, RPL18A, DHX37, EIF3G, PRRC2B, CTIF, TSEN54, EIF5A2, RPS8, TBL3, RRP1, DRG2, ALYREF, SIDT2, NOC2L, NOC4L, DDX41, POLR2J, ZNF598, DUS1L, SNRPA, HELZ2, TRAP1, CACTIN, NOL6, EDF1, ISG20, RRP7A, MRPS34, FBL, DDX43, EEF2, CPSF4, INTS5, PRPF6, TRMT1, ZFP36L1, PUSL1
Column: Table_8.xlsx-Clusters-C4
Caption: fold change ≥1.5 and FDR ≤ 0.05 forming four distinct clusters based on expression (**Supplementary Table 8**)  Click here for additional data file

Genes (21): CLK4, CKAP4, KHDRBS3, GAPDH, TERT, MVP, CSTB, CD14, MEX3A, ZFP36L1, MEX3B, RBM47, ERI1, CPEB4, TENT5A, NSUN7, ZCCHC24, SRA1, DZIP3, ZNF385A, CPEB2
Column: Table_10.xlsx-Primers_used_for_qRT-PCR-Table_10_v1
Caption: used as a housekeeping gene. Relative expression levels were calculated using the 2−ΔΔCt method. **Supplementary Table 10**  Click here for additional data file

Paper: PMC6691814 (part 2 of 7)
